Paper: PMC9771724
Source: Rummagene, which extracts columns of genes from supplementary tables. Genes are given as human symbols even where the study used another organism, and not in the table's order.

Column: mmc1.pdf-0-Gene
Caption: Supplemental figures
Genes (10): CTNNB1 DUSP4 MITF NEDD9 SOX10 BRAF CYB5R4 MAPK1 FASN MAP2K1

Column: mmc1.pdf-7-Protein
Caption: Supplemental figures
Genes (20): SOX3 SOX30 SOX12 SOX4 SOX17 SOX6 SRY SOX1 SOX2 SOX18 SOX15 SOX10 SOX13 SOX14 SOX8 SOX11 SOX5 SOX21 SOX7 SOX9
